Paper: PMC11476436
Gene lists read by software from the paper's tables and supplementary files (Rummagene). Names were converted to human gene symbols, whatever the organism studied; row order is not kept.

Column: ijms-25-10641.nxml-Table_1-Gene
Genes (66): ACAD9 ACP1 ADGRD1 ALB ANAPC5 ANXA3 ATAD2B ATP13A3 ATP6V1B1 C8B CCT8 CEACAM6 CHTF8 CLCN4 COG4 CTSG DLC1 EFTUD2 EPRS1 ESRP2 FAM167A FLNB GXYLT2 H2AC6 H2BC12 H2BC3 H4C1 HMGB2 HYDIN IGSF10 ITGB3 KIR2DL2 KLB KRT1 KRT10 KRT9 LCN2 LTF LZTR1 MATR3 MLH3 MPO MYH10 MYO5A NNMT NRCAM NUDC PDPK1 PGK2 PPP1CB PSMC4 PTPN1 RETN RNASE3 S100A8 S100A9 SACM1L SH3TC2 TLN2 TNC TUBGCP5 WDR90 ZEB2 ZFHX2 ZNF133 ZNF677

Column: ijms-25-10641.nxml-Table_2-Protein
Genes (13): CEACAM6 CEBPA CEBPB H4C16 IL17A IL17F LCN2 LTF MPO NNMT PDPK1 RETN SETD2

Column: ijms-25-10641.nxml-Table_3-Protein
Genes (15): BCR ESRP2 FGF2 ILK ITGA3 ITGB3 KRT1 KRT10 MYH10 NFX1 OSM PGK2 PLAT TGFA TNC

Column: ijms-25-10641.nxml-Table_4-Protein
Genes (10): CTSG EPRS1 LCN2 LTF MPO PDPK1 PTPN1 RETN S100A8 S100A9
